Paper: PMC5493925
Gene lists read by software from the paper's tables and supplementary files (Rummagene). Names were converted to human gene symbols, whatever the organism studied; row order is not kept.

Column: rsos170296supp2.xls-ControlVsInfected-Gene_Name
Caption: Supplemental Table S3
Genes (9): ATP12A, COL3A1, CRIP2, DUSP14, ECRG4, FHL1, OTOGL, PITX3, SDK2

Column: rsos170296supp2.xls-ControlVs2dpi-Gene_Name
Caption: Supplemental Table S3
Genes (89): ACTC1, ADGRD1, ADGRG2, APOD, AQP4, ATP12A, ATP6V0D2, B3GNT7, BAG2, BARX1, BMPR1B, CA2, CCDC148, CDHR3, CHL1, CHST1, CKB, CLCN6, CORO6, COXFA4L3, CRACD, CRIP2, CXXC5, CYSTM1, DLG3, DSP, ECRG4, ELF3, ESRRG, EYA1, FA2H, FAT2, FGFR1, FHDC1, FHL1, GABRB2, GALNT3, GBGT1, GDPD2, HMOX1, IFITM10, IHH, IL18, IRF6, ISL1, ITGB4, KCNJ15, KRT23, LCT, LIMA1, LLGL2, LRRCC1, MPP1, MYL9, NDNF, NR1D2, OTOGL, OVOL2, PGAP6, PIK3C2G, PITX3, QPCT, RARS2, S100A4, SCGN, SDHAF4, SEMA3C, SERINC2, SH3YL1, SIX2, SLC22A3, SLC25A30, SLC25A4, SLC25A5, SLC40A1, SLC44A3, SLITRK2, SMIM8, SPARC, SYTL2, TAGLN, TMEM26, TSPAN8, UCHL1, UGT8, UHMK1, VILL, WNT7A, ZNF516

Column: rsos170296supp2.xls-ControlVs4dpi-Gene_Name
Caption: Supplemental Table S3
Genes (30): ADAR, CACNA2D1, CCN1, CMTR1, CNP, COL3A1, DHX58, DTX3L, ECRG4, EIF2AK2, EPCAM, FAP, GLB1L, HELZ2, IFIH1, IRF4, LCT, LY86, MOV10, OGN, OTOGL, PHF11, PITX3, RIGI, THBS2, TRIM25, TXNDC5, VOPP1, ZC3HAV1, ZNFX1

Column: rsos170296supp2.xls-2dpiVs4dpi-Gene_ID
Caption: Supplemental Table S3
Genes (19): ADA, ARL4C, CACNA2D1, COLEC11, EDEM3, EPCAM, FAM171B, FKBP11, GLB1L, KBTBD3, KY, MSMB, PHF11, POLG2, SLC40A1, TENM1, TXNDC5, ZC3HAV1, ZDHHC13

Column: rsos170296.nxml--gene_name
Caption: genes associated with the innate (e.g. IL18) and adaptive (e.g. MHC IIB) immune system (**table 1**)  Candidate immune genes differentially expressed in the present study and comparisons with mammalsNFKBIZIL18TIM1IRF6NKRFC-C motif chemokineUCHL1APODIFITM10TNFRSF13CNovel gene (MHC IIB)SIGLEC1DDx58IRF4LY86DHx58ADARIFIH1TNFRSF13BIFIT5EIF2AK2PXKTRIM25IRF7ZC3HAV1MOV10ADA
Genes (22): ADA, ADAR, APOD, EIF2AK2, IFIH1, IFIT5, IFITM10, IL18, IRF4, IRF6, IRF7, LY86, MOV10, NFKBIZ, NKRF, PXK, SIGLEC1, TNFRSF13B, TNFRSF13C, TRIM25, UCHL1, ZC3HAV1
